Paper: PMC6943935
Gene lists read by software from the paper's tables and supplementary files (Rummagene). Names were converted to human gene symbols, whatever the organism studied; row order is not kept.

Column: v1.xml-Table1-Genetic_defects
Genes (7): TRAF3IP2, NDP, CARD14, CARD9, IL17F, STAT1, AIRE
